Gene lists read by software from the paper's tables and supplementary files (Rummagene). Names were converted to human gene symbols, whatever the organism studied; row order is not kept.

Genes (26): MEF2C, IGF1R, VCAM1, ACSL5, IL10RB, FSCN1, MAP3K11, LPL, FZD5, SCD, UBE2Q1, SOD2, HMGB1, CTSC, CALR, ZFP36, IL10RA, HSPA5, FOS, ACTG1, BTG2, FASN, FGF7, OLR1, CKAP4, NOB1
Column: 12864_2021_7964_MOESM4_ESM.xlsx-merged_sheet34-Non-Coding_RNA_in_Raw_and_Commercially_Processed_Milk_and_Putative_Targets_Related_to_Growth_and_Immune-Response
Caption: sub-sections, we were able to shortlist 27 putative target genes which were associated with GO:00313**4**  Additional file 4: Supplemental Table 4. List of bovine and human homolog miRNAs found in MirTarBase with their associated gene targets related to immune response and development. Kegg Pathways associated with the gene-targets have also been added

Genes (25): BTG2, CTSC, VCAM1, FOS, SOD2, FSCN1, NOB1, IGF1R, FGF7, ACTG1, FZD5, LPL, FASN, HMGB1, MAP3K11, ZFP36, SCD, OLR1, MEF2C, IL10RA, CKAP4, HSPA5, IL10RB, CALR, UBE2Q1
Column: 12864_2021_7964_MOESM4_ESM.xlsx-Sheet2-ACSL5

Paper: PMC8520644
